Paper: PMC6883948
Source: Rummagene, which extracts columns of genes from supplementary tables. Genes are given as human symbols even where the study used another organism, and not in the table's order.

Column: Table_9.XLS-Table_S9-Table_S9_Primary_antibodies_for_Immunofluorescence
Caption: and photographed under fluorescence microscopy (AxioImager M2, Zeiss). The antibodies used are listed in **Supplementary Table S9**  Click here for additional data file
Genes (6): ATF3, BMP2, CD34, GFAP, LIF, SNCA

Column: Table_3.XLS-Table_S3_1-Table_S3_1_The_relationship_between_differentially_expressed_genes_involved_in_microglia_activation_in_R_vs_S
Caption: temporally controlled by multiple cytokines, chemokines, cell surface molecules, and proteases (Figures 2C,D and **Supplementary Table S3**)  Click here for additional data file
Genes (19): CASP1, CCL2, CEBPB, CXCL10, CYBB, ERBB2, FN1, IL1B, IL1RN, IL23A, IL6, ITGA5, LCN2, LGALS3, MMP9, NRG1, PTGER3, TGFB1, TLR2

Column: Table_3.XLS-Table_S3_1-Unnamed_2
Caption: temporally controlled by multiple cytokines, chemokines, cell surface molecules, and proteases (Figures 2C,D and **Supplementary Table S3**)  Click here for additional data file
Genes (20): ANXA2, CASP1, CCL2, CEBPB, CXCL10, CYBB, ERBB2, FN1, HMOX1, IL1B, IL1RN, IL23A, IL6, ITGA5, LCN2, MMP9, NRG1, PTGS2, SST, TGFB1

Column: Table_3.XLS-Table_S3_2-Table_S3_2_The_relationship_between_differentially_expressed_genes_involved_in_microglia_activation_in_C_vs_S
Caption: temporally controlled by multiple cytokines, chemokines, cell surface molecules, and proteases (Figures 2C,D and **Supplementary Table S3**)  Click here for additional data file
Genes (13): CASP1, CEBPB, CXCL10, FN1, IL1B, IL6, ITGA5, LCN2, LGALS3, MMP9, PTGER3, TGFB1, TLR2

Column: Table_3.XLS-Table_S3_2-Unnamed_2
Caption: temporally controlled by multiple cytokines, chemokines, cell surface molecules, and proteases (Figures 2C,D and **Supplementary Table S3**)  Click here for additional data file
Genes (14): CASP1, CCL2, CEBPB, CRH, CXCL10, CYBB, ERBB2, FN1, IL1B, IL1RN, ITGA5, LCN2, MMP9, TGFB1

Column: Table_7.XLS-Table_S7_1-Table_S7_1_The_relationship_between_differentially_expressed_genes_involved_in_remodeling_blood_vessel_in_R_vs_S
Caption: Click here for additional data file
Genes (11): AGT, AHR, ANGPT2, FLNA, FOXC1, FOXC2, IGF1, ITGA4, LIF, NOS3, RBPJ

Column: Table_7.XLS-Table_S7_1-Unnamed_2
Caption: Click here for additional data file
Genes (11): AGT, ANGPT2, ELN, FLNA, FOXC1, FOXC2, IGF1, JAG1, LIF, NOS3, TAL1

Column: Table_7.XLS-Table_S7_2-Table_S7_2_The_relationship_between_differentially_expressed_genes_involved_in_remodeling_blood_vessel_in_C_vs_S
Caption: Click here for additional data file
Genes (9): AGT, ANGPT2, FLNA, FOXC1, IGF1, ITGA4, LIF, NOS3, RBPJ

Column: Table_7.XLS-Table_S7_2-Unnamed_2
Caption: Click here for additional data file
Genes (9): AGT, ANGPT2, ELN, FLNA, FOXC1, FOXC2, LIF, NOS3, TAL1

Column: Table_4.XLS-Table_S4_1-Table_S4_1_The_relationship_between_differentially_expressed_genes_involved_in_oligodendrocyte_differentiation_in_R_vs_S
Caption: a network map of gene expression and regulation during this process (Figure 3D and **Supplementary Table S4**)  Click here for additional data file
Genes (19): BMP2, BMP4, CXCR4, ERBB2, FGF2, HES1, HGF, IGF1, IL1B, OSM, PDGFRA, PTPRJ, SHH, TCF7L2, TLR2, TNC, TP53, UGT8, VCAN

Column: Table_4.XLS-Table_S4_1-Unnamed_2
Caption: a network map of gene expression and regulation during this process (Figure 3D and **Supplementary Table S4**)  Click here for additional data file
Genes (24): BMP2, BMP4, CNTN1, CXCR4, ENPP2, ERBB2, FGF2, HES1, HES5, HGF, ID4, IGF1, IL1B, OSM, PDGFRA, SEMA3A, SHH, TCF7L2, TLR2, TNC, TNFRSF1B, TP53, UGT8, VCAN

Column: Table_4.XLS-Table_S4_2-Table_S4_2_The_relationship_between_differentially_expressed_genes_involved_in_oligodendrocyte_differentiation_in_C_vs_S
Caption: a network map of gene expression and regulation during this process (Figure 3D and **Supplementary Table S4**)  Click here for additional data file
Genes (12): BMP4, CXCR4, ERBB2, FGF2, HGF, IGF1, IL1B, OSM, SHH, TCF7L2, TLR2, VCAN

Column: Table_4.XLS-Table_S4_2-Unnamed_2
Caption: a network map of gene expression and regulation during this process (Figure 3D and **Supplementary Table S4**)  Click here for additional data file
Genes (17): BMP4, CXCR4, ERBB2, FGF2, HES1, HES5, HGF, IGF1, IL1B, OSM, SHH, TCF7L2, TLR2, TNC, TNFRSF1B, UGT8, VCAN

Column: Table_8.XLS-Table_S8-Table_S8_Primers_designed_for_qRT-PCR_validation
Caption: triplicate, and the results were normalized to β-actin expression. The primers are listed in **Supplementary Table S8**  Click here for additional data file
Genes (32): ANXA1, ATF3, BMP2, CCL5, CD14, CEBPB, CYBB, ERBB2, FGF9, FLNA, FN1, FOS, HAP1, HGF, HMOX1, IL6, LIF, LINGO1, LINGO2, MMP9, NRG1, PLAUR, RUNX2, SERPINE1, SNCA, THBS1, TLR2, TNC, TP53, TWIST1, VCAN, XDH

Column: Table_6.XLS-Table_S6_1-Unnamed_2
Caption: Click here for additional data file
Genes (7): AXL, ECT2, FGF2, LOXL2, PLAUR, PTK2B, THBS1

Column: Table_6.XLS-Table_S6_2-Unnamed_2
Caption: Click here for additional data file
Genes (6): ECT2, FGF2, LOXL2, PLAUR, PTK2B, THBS1

Column: Table_5.XLS-Table_S5_1-Table_S5_1_The_relationship_between_differentially_expressed_genes_involved_in_hypoxia_in_R_vs_S
Caption: Click here for additional data file
Genes (16): BDKRB2, BNIP3, CCNA2, CCNB1, E2F1, EDN1, EIF4EBP1, FAS, HMOX1, LMNA, PLAU, PPARGC1A, PRKCE, PTGS2, SUV39H1, TWIST1

Column: Table_5.XLS-Table_S5_1-Unnamed_2
Caption: Click here for additional data file
Genes (20): AQP1, BDKRB2, BNIP3, CASR, CCNA2, CCNB1, E2F1, EDN1, EIF4EBP1, ENDOG, FAS, ICAM1, KCNK3, LMNA, PLAU, PPARGC1A, PRKCE, PTGS2, STC1, TRPC6

Column: Table_5.XLS-Table_S5_2-Table_S5_2_The_relationship_between_differentially_expressed_genes_involved_in_hypoxia_in_C_vs_S
Caption: Click here for additional data file
Genes (14): BDKRB2, BNIP3, CCNA2, CCNB1, E2F1, EDN1, EIF4EBP1, FAS, HMOX1, PLAU, PPARGC1A, PTGS2, SUV39H1, TWIST1

Column: Table_5.XLS-Table_S5_2-Unnamed_2
Caption: Click here for additional data file
Genes (16): AQP1, BNIP3, CASR, CCNA2, CCNB1, E2F1, EDN1, EIF4EBP1, ENDOG, FAS, ICAM1, PLAU, PPARGC1A, PTGS2, STC1, TRPC6

Column: Table_2.XLS-Table_S2_1-Table_S2_1_The_relationship_between_differentially_expressed_genes_involved_in_astorcyte_activation_in_R_vs_S
Caption: although a set of genes was also downregulated from 1 day (Figure 1D and **Supplementary Table S2**)  Click here for additional data file
Genes (17): ADORA2A, AGT, CASP1, CEBPB, DRD2, EGFR, IL1B, IL1R1, IL1RN, IL6, LCN2, MAPT, MMP9, SNCA, TLR2, TLR4, TLR9

Column: Table_2.XLS-Table_S2_1-Unnamed_2
Caption: although a set of genes was also downregulated from 1 day (Figure 1D and **Supplementary Table S2**)  Click here for additional data file
Genes (20): ADORA2A, AGT, CASP1, CEBPB, CSF3, DRD2, EGFR, IL1B, IL1R1, IL1RN, IL6, LCN2, MAPT, MMP9, PTGS2, SNCA, TLR2, TLR4, TLR9, VIM

Column: Table_2.XLS-Table_S2_2-Table_S2_2_The_relationship_between_differentially_expressed_genes_involved_in_astorcyte_activation_in_C_vs_S
Caption: although a set of genes was also downregulated from 1 day (Figure 1D and **Supplementary Table S2**)  Click here for additional data file
Genes (13): AGT, CASP1, CEBPB, DRD2, EGFR, IL1B, IL1R1, IL1RN, IL6, LCN2, MMP9, TLR2, TLR9

Column: Table_2.XLS-Table_S2_2-Unnamed_2
Caption: although a set of genes was also downregulated from 1 day (Figure 1D and **Supplementary Table S2**)  Click here for additional data file
Genes (16): AGT, CASP1, CEBPB, CSF3, DRD2, EGFR, IL1B, IL1R1, IL1RN, IL6, LCN2, MMP9, PTGS2, SNCA, TLR9, VIM
